Source: Rummagene, which extracts columns of genes from supplementary tables. Genes are given as human symbols even where the study used another organism, and not in the table's order.

Genes (1266): CD86, DUSP6, UBE2S, MGST1, CST3, LDLRAD4, CHODL, RGL1, ENKUR, ANTXR2, ITGA2B, DNM3, RORA, FXYD2, PCSK1N, MPP1, HLA-DQB1, BIK, IRS2, LDLRAD3, UHRF1, HSPA5, DTL, EHD2, TLE1, ESM1, ACOT6, RHOBTB3, HSP90B1, CD79B, CCL4L2, IGF2BP2, GINS2, OSCAR, ABCA1, LRRN2, SMC4, FRMPD3, CUX2, RGS13, EPS8, UBE2C, CAVIN2, HCK, GADD45B, ZFAND5, MYO3B, AIF1, ENTPD1, MEIKIN, TMEM17, DMD, RNF157, HMGN2, CKAP4, COBLL1, CENPW, DPH6, TKT, GIMAP7, E2F1, GPR155, PNOC, DYSF, MN1, CD9, HLA-DRB1, RGS10, MYBL2, TGFBR3, KIR3DL2, RHOC, DAB2, ZMYND10, RGCC, ARID5B, JUN, IFI6, RBFOX3, CD247, ZFAT, SNX22, ARHGAP24, WWC2, TCF7L2, SH2B3, LMNA, DISC1, NT5C3A, MT-ND6, BLNK, RUNX2, C5AR2, C9orf72, CPA5, BUB1, CD83, POLQ, ASCL2, SDK1, MCL1, LIMK2, NOTCH2, CCL3, SMCO4, CD44, DOCK4, LILRB1, IRF1, SELENOP, IL13RA1, TMEM74B, CALHM6, TPD52, ST8SIA6, PLPP5, BRIP1, SETBP1, SPON2, DSCAML1, RILPL2, SLC24A4, PTTG1, CYFIP1, IER2, TCF4, ANPEP, SPI1, DACH1, GADD45A, MCTP1, PLXNB2, GNG4, PRKCE, CR1, YBX3, PF4V1, TNFSF13B, ERVMER34-1, CCR7, PCBP3, MCM2, NRP1, CALR, TSPO, CHAD, CD3D, ZFP36, FCAR, PDGFA, ALDH2, RPL22L1, CPPED1, SAMD4A, SUB1, AKAP6, GAB1, SYTL3, ZNF703, CXXC5, EPB41L2, GNGT1, ASPM, SLC25A39, SCN9A, SGK1, GPM6A, CSTB, CPNE5, TXK, TRIM58, ANXA5, PPM1L, IL26, BCL2A1, WWOX, TLR2, PLXNC1, DNAJC5B, MYC, NFKBIZ, SLC25A2, FOS, ATP11A, THEMIS, GPBAR1, CSTA, C19orf38, LAP3, CTSB, NAP1L1, CTSH, TMTC2, ZNF804A, MICAL2, FCRL6, PPP1R14B, TUBA1B, RCAN3, ARHGEF40, RFX2, LIMS1, CD22, CEP55, EIF5AL1, LYL1, LGR4, GMNN, ADGRG3, LRRK2, PADI4, SPRED1, LY96, CLU, SLC4A10, ZFHX3, GHSR, ETS1, LRTM3, PGM5, SORBS2, EEF1G, GTSE1, CFD, SIRPA, GRK3, PLAC8, SELP, NPR3, NFKBIA, S100Z, ADGRA3, NAPSA, ITM2A, CA3, TLL2, CYP46A1, GNAQ, CKAP2L, EREG, PDLIM1, SUGCT, KIR2DL3, SGMS2, IFI30, CCSER1, NCAM1, BTG2, MAPKAPK3, ACTN1, TIMP1, P2RY13, CTSG, TOX2, ORC6, DST, DUSP4, PTPRR, ATF3, GNB4, GAS7, APBA2, MMD, ST6GALNAC3, EMID1, TFEC, PHACTR1, SLC29A4, PGRMC1, CISH, STEAP4, SEZ6L, CX3CR1, GMPR, TROAP, DPYD, ABCB9, SULF2, TNFRSF13C, PTGDS, RASD1, TP63, BMP6, C12orf75, LCN2, TUBB4B, FCRLA, PRSS23, TNFAIP3, ETV6, EBF3, KIF4A, SGCD, NCOR2, BCL11A, HOXA9, TNFAIP6, MBOAT2, HES4, CD38, DUSP2, PPP1R36, LGALS1, IL2RB, MS4A1, ROR2, CCR6, DERL3, STMN1, MAL, TXN, PF4, CD69, ERICH3, KIR2DL4, NCR3, MGAT4C, TCERG1L, MPEG1, MYBL1, CENPP, LRRC4C, C1QA, CDCA3, LEF1, RBM47, C1orf162, ATP6V1A, CHL1, CLIC2, ID2, WDFY4, AREG, ISG20, EGR1, TYMP, DTNA, FGD4, FPR1, INSL6, CENPM, MEF2A, CCR1, AKAP19, SLC2A3, PTPRM, CD93, GPC4, RANBP17, LGALS2, CLEC1B, ZNF385A, SAXO2, FGR, GLRA3, CD72, DAAM1, PATJ, SH2D2A, APMAP, HEMGN, ALOX5AP, ABTB2, SYTL2, CATSPERQ, RETN, CA1, AK5, CTSD, HSPD1, BIRC5, IFIT3, FOSB, CCDC88A, EAF2, CD70, TKTL1, FCGRT, PKIB, DOCK3, TPM2, FKBP1A, BASP1, BEX3, MXD1, KLF4, MTSS1, IL2RA, HMGA1, NRG1, CHSY3, C11orf96, GNG7, ZNF331, UBE2D1, CD8A, IL1B, CEBPB, SMOX, CSF1R, ITGAM, SPEF1, CYBB, SKA3, TUBA1A, FCRL3, SECTM1, CLEC7A, PDE4D, GRN, KLRC4, MOB3B, IFNGR2, PIP5K1B, SNX8, KCNK6, RASAL2, LAG3, CLDN5, ILDR2, PILRA, EPHX4, CACNA2D3, PTMS, TMTC1, FAM110C, EPB41L3, ABCC3, NPC2, NTNG1, AHR, PCDHB9, FCN1, NID1, LY86, MYOF, RGS18, BCL6, GLT1D1, CEP78, RASSF2, ASAH1, ITGB1, MYO1E, PPM1E, CHST15, IFIT1, LGALS3, LCP1, KYNU, PTK2, MEIS1, IL6R, CAMK1, S1PR5, TPD52L1, ASGR1, SSR4, CTNND1, FOXD1, CD1C, TYROBP, DHFR, GBP1, MAD2L1, CHI3L2, PPA1, LGALS9, PLSCR1, SMIM5, ADK, LDHA, DTHD1, HLA-DRB5, CDC45, LILRA4, KAZN, PHEX, SH3PXD2B, SRGAP1, JAML, RSPO2, QPCT, ABCB1, CRISPLD2, BUB1B, MAF, MEIS2, KIF21A, ORM1, KHDRBS2, KIF2C, TAGLN2, NYAP2, KIR3DL1, CPVL, MGAM, MERTK, SOX4, SLC35F3, GSTP1, FLT3, NFE2, KCNH8, RPL23, PGD, ITGA9, F13A1, KCNK7, TMEM178B, ANO6, LILRB3, MYOM2, CLDN4, S100A8, PACSIN1, BCL7A, RGS2, ALCAM, CERS6, BATF3, JARID2, DNAJB1, FMN1, RAMP1, NTM, MX1, HEY2, COL4A3, TUBB1, RASGRP3, TNFRSF4, SORCS3, NFIA, PDE3B, BACH2, SPOCK1, CDT1, CYSLTR1, SMC6, CLVS1, DUT, CYTL1, WDR93, C1orf21, SAMHD1, FABP5, RUFY1, DSE, IRF7, RBBP8, IL18RAP, SIGLEC10, FOXP1, PLEKHG1, SH3BP2, DUOXA1, DLGAP1, HBA1, SIGLEC7, STAT4, ARRB1, RNASEK, TSHR, SYT1, TOX, FCGR2A, S100A11, RNF24, ESCO2, CMTM8, NRGN, COL26A1, HLA-DMA, AP1S2, HMGB2, TREM1, NOVA1, NELL2, ANK2, CALHM1, NCS1, RGS7, PPP4R4, CPED1, FOXJ1, SCD5, TMEM170B, DDIT4L, LILRA5, XCR1, KLF10, FILIP1L, SLC25A37, ACRBP, GREM2, DOK3, ASGR2, TBC1D8, KLF6, CD27, SLC8A1, EOMES, APOD, ARID3A, DEPDC1B, ABLIM1, FCRL2, IGFBP7, IFITM3, HPGD, TMEM176B, DEPDC1, SAT1, TLR4, UGCG, PAX5, EPB41L4A, C19orf84, KIF26B, F2R, ATP2B1, VSIR, ACVR2A, STIL, ADA2, PRKD1, TRPA1, CFP, BACE2, MKI67, HIP1, PLA2G4A, WDFY3, SPARC, MBNL1, TAFA1, NEXMIF, NAIP, CCR10, HRH2, SCGB3A1, PLEK, SLC44A1, STARD13, GPC6, GAPT, MRC1, PRELID1, NAMPT, LYAR, SH3RF1, SESN3, CDCA8, SEMA3A, CNTNAP2, CCNA2, CHST2, HTR7, L1TD1, PCYT1B, IL7, LGALSL, MED12L, PTGER3, RHOB, CEP112, SYNGR1, KIFC3, GLDC, LTB, ANKRD30B, MCC, FOXP3, PACRG, GPAT3, ACP5, NEK2, DGKG, MPIG6B, ZFP36L1, STK3, INPP5A, SLC7A11, RAB3C, CAPG, SVIL, APBA1, MME, COLQ, MYO1F, SLC6A13, UBE2T, CDK14, COL6A2, SAMD12, TTC28, SPINK2, CXCR6, PASK, PLAUR, NRIP1, CCR2, PSAP, MS4A7, AURKA, HBG2, DNAH8, B3GNT7, ITM2C, EBF1, LRP12, CENPE, TIMP2, TCL1A, CD3G, LRRD1, CPA6, TBC1D9, KLHL4, OSBPL11, CMIP, HIPK4, CD19, XCL1, FCER1G, TNFAIP2, LRRIQ1, DENND1A, ANXA3, BLVRB, FNIP2, KCNJ10, IDO1, NRCAM, APOBEC3A, SOX5, CD28, GABARAP, ZEB2, FGD1, AQP3, ERVW-1, MYADM, LRMDA, PLAGL1, TNFRSF1B, XKR4, CDKN1A, KCNK13, POU2F2, MACC1, SHCBP1, FOXO3, CHMP4C, NUF2, PAX2, ARHGAP15, SLC4A4, SPECC1, PVALB, EDA, KCTD12, C5AR1, IL17C, LACTB, OSBPL10, ARHGAP26, ZMAT4, CORO1C, PKM, NLRP3, P2RX5, CRTAP, HBZ, CKS1B, NR4A1, HLA-DQA2, RTKN2, MSR1, PAM, ATP8B4, C19orf33, ID1, GADD45G, PTGDR, ABCA6, EVI5, SLC43A2, LILRB2, KLRK1, ADAM28, A2M, CRX, CTSS, HBB, SCN1B, COL19A1, HERC5, RPS20, SPC25, SNX10, CD55, MAGI3, LRP1B, BCL2, MS4A6A, GASK1B, APOO, CDC42BPA, CARD16, BNC2, SYTL5, TMEM40, CCBE1, ZP3, TBX21, S100B, CDK1, VMO1, BRI3, TUBB, DLG2, KLRD1, F5, TIAM1, LILRA1, LILRA6, PECAM1, KLRG1, CREB5, RTN3, PZP, C1QB, KIF14, MELK, IL10, LYST, ZYX, GCA, RBFOX2, NOSIP, IRF8, ETS2, FGL2, CDKN3, RPS4Y1, ARSJ, HLA-DMB, FAAH2, GNLY, MCM7, RASGEF1B, SLC11A1, MT1G, RORB, ESAM, MATK, ADAMTS17, STX11, TCF7, YBX1, CD14, ME1, LRRFIP1, NCR1, SEC14L3, CHN1, SEMA5A, KLRC3, ZWINT, GAB2, TET2, C8orf89, JDP2, NCOA3, MCTP2, AGBL4, PRAG1, IL17RA, CAMK2D, RETREG1, TMEM156, CDCA5, GLUL, KIRREL3, DPYSL2, MNDA, IFNG, MAP7D2, MEGF9, DLEU7, CXCL2, OLR1, NUP214, PCDHGA7, PRKN, MS4A4E, PLEKHO1, OSBP2, SYCP2L, PTPRCAP, FKBP11, KLRB1, RGS1, SLC1A7, ZNRF3, BID, ITSN1, HOXA7, HBD, LTA4H, SIPA1L1, PRKCH, RXRA, TBXAS1, EMILIN2, IKZF2, NMUR1, RAD51, CD40, CD300E, RIN2, RUBCNL, APP, PYGL, TK1, GZMM, OSBPL6, BANK1, NME1, PMAIP1, C8G, CRIP2, DIAPH3, TPRG1, NEIL1, CCL4, PRG2, CLEC12A, RRM2, ID3, GALNT14, PLAAT2, NR4A2, RASGRF2, COXFA4L3, ZNF683, SCIMP, RFX4, NPIPB6, SNCA, NPHS1, RNASET2, LAIR2, CNRIP1, KIR2DL1, DOCK5, SLC14A1, CENPA, BIRC3, JADE3, CDCA7, MAP3K20, ITGAX, SYK, NCF1, ARHGEF28, IL17RB, CD7, CDHR4, KRT86, CARD11, RAB31, PRDM5, GSTO1, SMC2, TSHZ2, COTL1, DAPK1, NFATC1, XCL2, STAT1, SPTSSB, CADM1, CD68, NAALADL2, SLC24A3, HLA-DPB1, NEDD4L, GRIK4, GLI3, IL12RB2, KCNK17, JUNB, SIRPB1, MB21D2, ARMH1, STPG2, ADGRE2, ANKRD9, FRY, JCHAIN, SEC11C, PPM1F, LINGO2, PAK1, ZNF521, CD36, APLP2, HES7, FLVCR2, MAP3K7CL, IMMP2L, NUMB, LRRC25, CRTAM, CPM, TTYH3, SOCS3, CKB, SLC31A2, TOP2A, NAAA, CSNK2A3, PRICKLE1, VCAN, LARGE1, INSR, ZC3H12B, IFIT2, TNFRSF13B, CARMIL1, SLC13A4, SELL, FKBP5, HLA-DOB, HVCN1, ELAVL4, NPM1, RP1L1, TREML1, MZB1, HDC, ZMIZ1, EPHB6, KLRC2, ANKRD7, UTS2, ARMC7, MND1, FRMD3, LYPD6B, LST1, AOAH, JAZF1, MAP2, FANCC, MAFB, ARHGAP42, KNL1, PCDH9, PLBD1, CMC1, TTLL10, IFI27, LDHB, ST18, LCN8, SNED1, PRDX1, CDC42EP3, CDA, SAMD3, EPHB1, EVI2A, HIF1A, NCF2, TM4SF19, CDC6, ADAP2, CACNA1B, C9orf152, PKHD1L1, CREG1, BST1, AARD, CKS2, SASH1, PRDM16, DMXL2, DSCC1, BOK, SMOC2, PELI2, FCGR3A, ADGRG1, CACNB4, DAB1, AQP9, JUND, UBE2J1, RAC1, CD37, MYO1B, SARAF, TIGIT, KLRF1, STXBP2, SPIB, CSF3R, FCRL1, ADAM19, TAFA2, ZNF106, RBP7, LMO2, ATF5, SMPD3, SAMSN1, SLC25A5, PBX1, GNS, CTSZ, CLEC4E, CTTN, CLEC4A, LYZ, MMRN2, JAM3, KLRC1, TMEM163, QKI, RASSF4, DENND5B, VAMP5, SERPINF1, MT2A, JSRP1, CD79A, CD300LF, S100P, FGD2, NCAPG2, ARPC1B, IER3, PYCARD, NETO1, CXCR3, HACD1, AFF3, FCGR3B, CATSPER1, TNFSF10, ADGRE1, GPR183, PTPRS, DAB2IP, PKIG, NCAPG, HERPUD1, FANK1, GNG11, SHTN1, CXCR4, ANXA2, HLA-DPA1, TALDO1, CLSPN, CCNG2, SERPINE1, CLIC3, ICAM1, MCM4, L3MBTL4, NIBAN3, STX7, PPP2R2B, AKR1C3, MYO1D, NLGN4X, MRLN, CES1, LIMCH1, CCNB1, PPP1R15A, RNASE6, MAP1A, LDB2, ADAM12, THRB, RANBP1, THBS1, FBP1, SH2D1B, PHACTR2, SLC6A3, TRAT1, ESR1, PLXNA4, HLA-DQA1, PDE3A, SULT1A1, ROR1, IGDCC4, AIM2, NACC2, C1QC, OTOF, PTPRE, MBOAT7, LRP1, ADGRB3, E2F5, TTC38, SPTLC2, TEX14, DUSP1, GEN1, CTLA4, BFSP2, CNFN, IL22RA1, PDE7B, PYHIN1, PLPP3, CD160, MGLL, VPREB3, SYT16, ISG15, CEBPD, PCNA, BICC1, ZNF80, YWHAH, HMOX1, ANKS1B, DRD3, RTN1, SH3RF2, NCAM2, PLXDC2, OGFRL1, HLA-DRA, TSPAN13, FCRL5, PPP1R14A, RNF130, CPNE8, DDIT4, MAP3K8, CD8B, PTAFR, MT1E, NCOA4, KANK1, ZC4H2, ARL4C, PEG10, PAG1, TENT5C, CDKN1C, COCH, PIF1, TEX48
Column: mmc3.xlsx-7-TemTemracytotox_vsNotSCs-Unnamed_1

Genes (1179): CPNE8, KLF4, CHODL, RGS10, DHFR, SAA1, ZFHX3, ELAVL4, CUX2, GINS2, RUBCNL, UBE2R2, CD9, TNFRSF1B, PDGFD, CD37, SIGLEC7, SEC14L3, ADGRE2, RALGPS2, HLA-DMA, ZFAT, ACP5, RCOR1, MEIS1, EBF3, PIF1, EPHX4, CD83, SESTD1, KLF2, EMILIN2, KLRD1, CCDC50, TSPAN13, GADD45G, C1orf162, ABCB9, XKR4, L3MBTL4, COXFA4L3, SPC24, CMC1, RBP7, DST, ARHGEF40, LAIR2, ZEB2, LGALS2, CPA6, FCRL1, MED12L, PTTG1, POLQ, YWHAH, KLHL4, GNB4, PTMS, IL12RB2, S100A10, CENPW, EIF5AL1, RAB3C, KCNQ5, EPB41L4A, ANXA3, TAFA1, HLA-DPA1, F5, SLC13A4, CRTAM, HEY2, SCGB3A1, CREB3L3, COLQ, ZNF438, KLRG1, CKAP2L, PTPRG, RBBP8, MYO1D, SARAF, JAM3, AREG, ARID3A, HLA-DQA1, CENPE, TSPO, NFIA, RUNX2, KLRB1, LRRN2, PDGFA, RNLS, SAXO2, CNRIP1, SLC6A3, MSR1, CLIC1, KRT86, GIMAP7, IKZF2, PF4, LDB2, C19orf84, TNIP3, KLRK1, CDHR4, SMC4, CLDN4, MCTP2, ZP3, CLDN5, NID1, AHNAK, UBE2E2, LRP1B, FRY, SLC7A7, CATSPERQ, GPR183, DYSF, NPM1, LMO2, NCOR2, CAMK4, ABTB2, HLA-DRB5, PADI4, HLA-DQB1, RBFOX3, INSR, SLCO4C1, HIF1A, NCS1, SERPINF1, GLRA3, THBS1, NAAA, SH2B3, PSAP, CCL4, SOX5, PBX1, IDO1, SELP, CES1, CARD16, COL4A3, HLA-DOB, IFI6, CSF1R, GEN1, CD93, CDKN1C, ETV6, ZBTB16, TXNIP, RHOBTB3, RAB27B, ZSWIM6, PAX5, LILRB3, RTKN2, LYN, BOK, ANK2, TMEM40, ANK3, CA3, ATF3, ASAP1, MMD, DSC2, PLXNA4, HACD1, RFX4, CD36, ESR1, SRGAP1, TSC22D1, ACVR2A, NRP1, HSP90AB1, JSRP1, IER2, TLE5, MN1, DRD3, CEP112, LRRFIP1, PCSK5, IFNG, PPP4R4, SYNM, DLEU7, SYT1, IFITM2, SSR4, LGALSL, PKM, GNG4, CR1, HINT1, FNIP2, PPBP, EHD2, CDC42EP3, SMCO4, WDFY2, CATSPER1, IRF7, KLRC3, SPOCK1, SULF2, YES1, LGR4, CLIP2, TMTC2, LGALS1, ETS1, CTTN, C12orf57, C5AR2, PRDX1, CXXC5, KIR2DL3, CENPP, IRF4, MAP1A, STIL, MAP3K8, RNASET2, PVALB, GLDC, CENPM, FUT7, TCF4, KCNH8, NPHS1, FOLR3, BMP6, JAZF1, OSBPL10, LILRA1, BRIP1, IRS2, FOXD1, DNM3, RUSC2, PRG2, EPHB1, SCN9A, ZMAT4, CLEC4A, PLEKHO1, ESAM, SNX8, CD300LF, CAVIN2, SASH1, IFIT1, IL2RA, RFX2, ADGRA3, MED13L, NOSIP, COL24A1, UGCG, VAMP5, TCL1A, DLG2, DUOXA1, NUP214, KCNJ10, SLC25A5, C1QC, SPINK2, KIF15, FCRL5, SERPINA1, CSF3R, AKR1C3, ADAM12, AIM2, MAP3K20, PRKCE, ARPC2, LCP1, CMIP, DOK3, ADGRB3, ITSN1, ARHGAP24, IL26, CD1C, NRIP1, EFHD2, MEIS2, ITGAX, MXD1, PATJ, CHMP4C, FANCC, LDLRAD4, AP1S2, NFE2, RGCC, PKIB, FILIP1L, MAD2L1, CEBPB, CDCA7, ENKUR, ATP8B4, PLEKHG1, SUGCT, IRAK3, SKA1, CYTL1, CDC45, LRRC25, EREG, HES7, KYNU, MYO1E, CSNK2A3, LDHA, MAGI3, CRISPLD2, GASK1B, GREM2, PARD3B, IFITM1, PPP1R14A, SLCO3A1, BLVRB, EGR1, CD3G, KIR3DL2, HOPX, SPRED1, GNG11, CD96, PRSS57, RORA, KIF4A, FKBP1A, MB21D2, GZMM, ZYX, LYPD6B, CMSS1, NAALADL2, SNED1, C1QB, PYHIN1, NTM, KLF6, EEF2, ABLIM1, C11orf96, CD3E, TTLL10, IL22RA1, CTSB, TIAM1, IGFBP7, TALDO1, ID2, BEX3, LST1, CACNA2D3, HCST, PLA2G4A, SLC8A1, CYP27A1, SIPA1L3, C1QA, MACC1, IGF2BP2, SH3RF2, KANK1, PDE3A, RXRA, INSL6, KIR2DL1, FRMD3, GAB2, CCNE1, RHOC, MAPKAPK3, LIMCH1, CCR1, TRAT1, TBX1, ADGRG3, BANK1, RHOXF1, HES4, RHOB, NR4A2, MAP2, NR4A1, ID1, LYL1, PRDM16, PRKCA, BID, APBA1, SYK, STRBP, AKAP19, PKIG, MEIKIN, KIR2DL4, TLL2, KAZN, HSP90B1, KLRC4, ADAM28, PTK2, CPED1, TIMP2, RRM2, TIMP1, ACRBP, GPM6A, TOX2, CSTA, FLVCR2, OTOF, SLC24A4, CDA, TNFAIP2, AK5, BST1, PDE4D, RANBP1, S100Z, RASGRP3, WDR93, TPD52L1, DUT, FRMD4B, ACOT6, PPP1R9A, ZNF521, AXL, CALM1, FCGR3B, ADGRG1, CADM1, COTL1, UBE2C, MBOAT2, C12orf75, RAC2, LRP12, TXK, HLA-DQA2, RAB31, MBOAT7, EEF1B2, ARMC7, IL7, PTAFR, CYP46A1, SLC24A3, CDCA8, HBA2, STPG2, CISH, MZB1, CA2, CKS2, SH2D1B, FCN1, ANXA5, RASL11B, MYL6, FOSB, SLC43A2, B3GNT7, JDP2, BUB1B, NIBAN3, MLXIPL, HBG2, NAIP, SORCS3, SOX4, SWAP70, SLC29A4, PPIB, ADAMTS17, TCERG1L, ENTPD1, SH3BP2, CD55, CTLA4, JADE3, GBP1, RAD51AP1, AQP9, GHSR, S100P, ITM2C, PPP1R36, TRIM58, YBX1, EDA, UTS2, SORBS2, HMGN2, TREML1, PELI2, CD99, GAPT, MOB3B, TYMP, ST6GALNAC3, SLC6A13, BACH2, PAK1, ASGR2, MT-ND4L, GNG7, EOMES, TSHR, NEXMIF, SPECC1, ACTN1, YBX3, MCTP1, KIF11, RTN1, VCAN, MAL, SAT1, CLU, ABCA6, STK3, ZNF703, MBNL1, KIF14, MYO3B, DOCK3, CENPU, EMP3, ESCO2, SLC31A2, BCL7A, MCL1, CD79A, CHL1, LILRB1, CSGALNACT1, ILDR2, CALR, PRKCH, LILRB2, HERPUD1, ABCB1, TCF7L2, TLR4, JARID2, SPC25, CLEC1B, AQP3, CSTB, NEK2, FAM20A, LINGO2, MPEG1, LILRA4, ST8SIA6, SMC6, FABP5, JUNB, S100A12, XCR1, CXCR3, LRTM3, TUBB, CACNA1B, ZNRF3, LY86, CAMK1, CAMK2D, ATP6V1A, IFIT3, ANXA1, SPIB, F2R, MAML2, LRP1, PTPRM, TNFRSF18, MAML3, ADAM19, LCN2, EPHB6, TPX2, SH3PXD2B, CERS6, FCRLA, PLXNB2, ARHGEF28, SGMS2, AIF1, APOBEC3A, PCSK1N, THRB, INPP4B, OSBPL11, PCDHGB6, CXCR6, MGLL, CCSER1, IL6R, MYL12A, PACSIN1, ZNF80, CFP, DSCC1, BCL2A1, MNDA, GLCCI1, SMIM5, DSE, DSCAML1, APMAP, PLCB1, NCR1, TRPS1, UST, ABCC3, IFI30, GNGT1, DACH1, WDFY4, ANKRD30B, APBA2, IL17RB, MT1E, STMN1, UBE2J1, HBB, GADD45B, OSBPL6, RASAL2, OLR1, TEX9, MAP3K1, QPCT, RIMKLA, DUSP6, VSTM2B, SUB1, PAX2, FCGRT, GTSE1, PDE3B, FCER1G, S100A8, ARMH1, LDLRAD3, ALDH2, FGFR2, PSTPIP2, PPP2R2B, ACSL1, HDC, SH3RF1, PILRA, FGD4, FPR1, L1TD1, JCHAIN, HBZ, SLC7A11, CRIP2, TYMS, IL18RAP, NCF2, DPH6, CD302, HLA-DMB, GLUL, SERPINE1, IL17C, SIPA1L1, BIK, IFIT2, PKHD1L1, PLPP3, SHCBP1, GFI1B, CCDC88A, RNASE6, AURKB, FOXP3, HEMGN, KIF13A, MMRN2, VMO1, CD74, FCGR2A, RNF130, EXT1, ALOX5, ADGRE1, S100A6, PRAM1, BCL2, CAPG, PZP, CUX1, SKA3, ACER3, CCL4L2, MGAM, SIRPA, KLRC1, ARPC3, ACTG1, LILRA6, KCNK17, DLGAP1, E2F1, SLC35F3, C1orf54, MPIG6B, NCAM1, TLE1, HMGA1, CLEC7A, MAGI2, GSTP1, CTSG, PELI1, MEF2C, RANBP17, ANTXR2, MYO1F, CPNE5, TRPA1, SAMSN1, MT1G, PGRMC1, S1PR5, IFITM3, MYC, SPARC, KDM1B, CHSY3, PCNA, RPL23, MAF, CD3D, HPGD, NCALD, EPS8, AARD, PPM1L, P2RY13, RORB, NRGN, VSIR, SLC11A1, TBC1D9, CCL3, SNX30, DEPDC1B, ZMYND10, PPM1F, AKAP6, CDK14, IER3, EVI2A, PCYT1B, MS4A1, PCDH9, BAALC, FGR, MPP1, CD28, ACSM3, SMOX, TMTC1, TMEM170B, RNF157, RPS4Y1, HBD, FKBP11, SGCD, SECTM1, PNOC, LY96, TEX14, PF4V1, DNMBP, CLEC12A, PACRG, ITGA9, FCHSD2, SGO1, FRMPD3, ZNF331, KIF23, CXCL2, SEMA5A, DAB1, BASP1, KIF26B, RNF144B, CD44, WWOX, CDKN3, PDE4B, JAK2, PRKD1, PRKN, NOTCH2, LDHB, CDC42BPA, SELENOP, TMEM74B, HMGB1, EBF1, UHRF1, PAM, TTN, UBASH3B, NIBAN1, SLC25A39, TIGIT, PDLIM1, IRF8, MARCO, RGS7, GMNN, MEGF9, SLCO4A1, NEDD4L, FCRL3, KIF2C, MYL9, CD300E, COL19A1, ATG7, CCNB1, CDT1, RGS18, SMOC2, FNDC3B, SNTG2, ALCAM, ID3, PCBP3, ZNF804A, SHTN1, PPM1E, LYAR, MGST1, LMNA, ANXA2, SLC4A10, LIMK2, DENND1A, ORM1, ANO6, HDAC9, CACNB4, TBL1X, CARD11, ERICH3, LCN8, PASK, NPW, ITGA2B, MTSS1, GRK3, ITGB2, ADAP2, GAB1, GAS7, ZFP36L2, LGALS9, CTBP2, ICAM1, TSHZ2, DIAPH2, ERVW-1, E2F5, FTH1, ZFP36L1, SPTLC2, PALD1, KCTD12, BLNK, TBXAS1, CD40, BACE2, DPYSL2, CST3, TAFA2, IL2RG, CX3CR1, ST8SIA1, NAP1L1, FLT3, HIP1, LTA4H, PRICKLE1, SLC25A6, CD68, DISC1, SORT1, GGA2, CEBPD, CENPF, DOCK5, RBMS3, PIP5K1B, SLC2A9, LYZ, VIM, CD38, LTB, FHIT, COBLL1, RASGRF2, FGD2, AGAP1, SNCA, HLA-DRA, DNAH8, SMPD3, TENT5A, EFNA5, ME1, PCDHGA7, KIRREL3, CRX, GNAQ, TMEM163, MS4A6A, ANKS1B, PCDHB9, MX1, TP63, PTGDR, CLVS1, DDIT4L, KHDRBS2, BIRC5, CPVL, TNFRSF13C, IFI27, AGBL4, TET2, EVI5, LARGE1, XCL2, BACH1, GCA, NTNG1, TREM1, PEG10, ISG20, MEF2A, TOP2A, ERVMER34-1, ISG15, IL13RA1, P2RX1, STARD13, GPC4, SBF2, PLAAT2, ITM2A, BLK, CHST2, SLC4A4, PGD, EPB41L2, SERINC5, PCLAF, ARL4C, NAPSA, CD22, ATP6V1G3, C8orf89, SH3BGRL3, INPP5A, PTPRS, HMGB2, COL6A2, CDCA5, DPYD, EVL, FGL2, SPI1, AUTS2, C1orf21, AGFG1, CD27, CDCA3, CKS1B, COCH, ETS2, CYBB, GPC6, CEP55, TOX, MYBL2, MICAL2, KCNK6, TNFSF10, TGFBI, DAPK1, CCNG2, LAG3, LRRC4C, SNX9, SH2D2A, NAMPT, CENPA, TNFAIP6, A2M, AHR, CRTAP, LEF1, DTNA, HLA-DRB1, HCK, CCR2, SCN1B, SPTSSB, CTSS, QKI, CD79B, MAFB, SMC2, SLC16A12, PMAIP1, IL3RA, DUSP4, ABCA1, MYOM2, HBA1, SYNGR1, PLAUR, CPM, CTSZ, MYOF, S100A11, TUBB1, RP1L1, IFNGR2, ZWINT, GLI3, PDE7B, CYSLTR1, DENND5B, ATF5, SLC22A15, TAGLN2, SEZ6L, ITGB1, ZC3H12B, CLSPN, IFI44L, TXN, NEIL1, PLEK, IMMP2L, KIFC1, PYCARD, KIFC3, RCAN3, MS4A7, RPS26, TYROBP, CD86, UBE2S, MERTK, MKI67, UBE2D1, ST18, ALOX5AP, RASGEF1B, MT2A, NLRP3, THEMIS, APP, SVIL, MAP3K7CL, CHN1, GRIP1, SCLT1, SIGLEC10, TBX21, PRKAR2B, VPREB3, ATP11A, PRELID1, CFD, NME1, FCRL6, TBC1D8, TNNT1, XCL1, SEMA3A, GRIK4, OSBP2, PABPC1, C19orf33, ICOS, IL1B, GPAT3, APOD, CTNND1, SETBP1, CALHM6, ZC4H2, ROR1, NCAPG, SDK2, CDKN1A, GSTO1, CLIC2, ARPC1B, KLHL14, PLCL1, DAPP1, RGS1, SYT16, PLBD1, BCL6, ANKRD7, PTGDS, CD19, SIRPB1, TUBA1B, F13A1, TPM2, CCBE1, PRAG1, SLC40A1, SLC44A1, MCM2, PYGL, BIRC3, HMGB3, PECAM1, HLA-DPB1, CNFN, LRRIQ1, PRDM5, RAB11FIP1, CD14, GLT1D1, COL26A1, SLC25A37, ANPEP, RAC1, BNC2, FAM110C, LILRA5, ADK, RAD51, FXYD2, FOXJ1, CD33, TKT, MSANTD1
Column: mmc3.xlsx-8-TemTemracytotox_vsSCs-Unnamed_1

Genes (1208): CDCA8, DAAM1, PARM1, PKIB, PECAM1, ZFAT, LTA4H, DOCK4, SSR4, SAT1, KIF26A, PRKAR2B, TCF7L2, GPM6A, IFIT2, TRIM58, HLA-DPB1, CHAD, CLVS1, HEY2, COL19A1, FNIP2, PAX5, PTGDS, BCAS1, POLQ, SMC6, KIR2DL1, C19orf38, SMCO4, PPARG, JAZF1, ALOX5AP, SCD5, CDK1, KNL1, GRIK4, ENKUR, DISC1, KDM1B, OSBPL11, DMXL2, TBX21, EREG, CD96, PTGDR, LIMK2, PLSCR1, DLEU7, CD4, RHEX, KIF14, SELP, PRAG1, EBF1, GRN, ACER3, SLC1A7, KLF6, LILRA6, CD302, PTK2, MAP2, SVIL, KLHL4, CST3, DOCK3, ZNRF3, RBFOX2, SORT1, PRF1, CISH, SLC24A3, DIAPH2, OSBPL10, CHN1, GLCCI1, KLRC3, SLC2A3, KCNK7, MAML3, ZNF703, KANK1, RHOB, EMID1, FKBP5, AFF3, CCL5, FKBP11, KLF4, RBFOX3, MYADM, MCTP1, ZC3H12B, MB21D2, CD68, LSP1, RAD51AP1, SCGB3A1, IFITM1, CHST15, GALNT14, PELI2, MS4A4A, LGALS1, MT1E, KIR3DL2, KCNQ5, TYROBP, TPM2, PRKCH, DAB2, GSTP1, RNASEK, SASH1, SYTL2, NUF2, SPTLC2, FABP5, HDAC9, RANBP17, ITM2A, ITGB2, NPHS1, PGRMC1, CD300E, NKG7, MKI67, CMSS1, MYO1B, CEP55, TMEM17, ARID5B, COCH, L3MBTL4, SCIMP, TEX9, CST7, MAP7D2, SULF2, EOMES, FBXO43, FAM111B, TIGIT, SLCO3A1, GLUL, BAZ2B, SH3BGRL3, NLRP3, DENND1A, ST6GALNAC3, CDT1, GPC6, E2F5, ST3GAL6, ZFP36, HSP90B1, GLRA3, IFI27, SORCS3, CFD, DUSP4, PDE3B, HBB, IFI30, CFP, CCNA2, DAPK1, ISG15, IFITM3, DENND5B, SMC2, CD79B, BNC2, GZMH, LRRFIP1, S100A4, TMEM156, NRGN, CLSPN, PPBP, RPL22L1, ASGR2, TIMD4, ARRB1, PADI4, TTYH3, HERC5, MT-ND4L, RASGRF2, PACRG, ICAM1, CXCR4, PLCL1, PKM, ACY3, KIF20A, PF4, CD69, PILRA, TBC1D8, ADAM19, DGKG, SEC14L3, TMEM74B, HLA-DPA1, IRS2, CLEC7A, NRP1, PID1, IRF4, FCGR3B, NCALD, MAP1A, MS4A7, KLRC1, ABCC3, ANKRD30B, EVI2A, TSC22D1, FCAR, NIBAN1, LCP1, BST1, KLHL14, RHOC, CARMIL1, XKR4, ABCB1, MT2A, WWC2, STRBP, LRRK2, RAC1, PRDM5, CD3D, SPOCK1, C1orf21, LILRA1, AIF1, MAP3K8, KCNH8, YES1, BRI3, EMILIN2, PLAGL1, SPON2, MYBL1, DIAPH3, BACE2, CENPU, AHNAK, LRP12, ITSN1, PIP5K1B, CATSPER1, MYO1F, ATP6V1G3, FUT7, FOLR3, MICAL2, GADD45B, CENPE, CALR, BLK, CTSB, KIF4A, SNX22, LRP1B, ANXA5, CD22, PACSIN1, RNASET2, CD14, S100Z, TRAT1, MZB1, TUBB4B, IGLL1, PSTPIP2, CAVIN2, SH3RF2, PLA2G4A, ITM2C, BUB1B, CPNE8, IFIT3, FOXJ1, CKS1B, HNMT, RNASE6, CNFN, NCOA4, CCR2, ADGRG3, ATP2B1, DYSF, C19orf33, TK1, CNTNAP2, HMGA1, CYP46A1, EMP3, CD40, CD19, SLCO4C1, CDKN1C, PPM1L, HDC, GAB2, GNG11, FGD1, NTM, ARID3A, ZFHX3, HPGDS, FRMD3, SHROOM3, FCGR2A, E2F2, LST1, QKI, RTKN2, TSHZ2, ITGB1, ABTB2, HELLS, CCR1, AKR1C3, DMD, AARD, IFIT1B, SYNM, IL7, DERL3, DDIT4, PPP1R14B, ATP11A, C9orf57, HAVCR2, HLA-DOB, LGALS2, ORC6, LINGO2, HLA-DRA, NAIP, ARMH1, CDO1, GZMM, FXYD2, CKS2, FLVCR2, JUND, FCGR3A, JSRP1, NRCAM, TMTC2, SUB1, CD79A, SYTL5, SMPD3, HEMGN, IL2RG, ADGRE1, IL3RA, ATP8B4, SH2D2A, NPW, MYOM2, S100A11, DUSP2, PMAIP1, PRKCE, NME1, AHR, FCGRT, PPM1E, HES4, CUX1, HCK, CX3CR1, HACD1, CDKN3, ANK2, TYMP, AURKA, SGK1, GPAT3, XCL1, CTSG, AQP9, NETO1, CD44, ACRBP, STMN1, BTG2, TNFRSF17, PPA1, MX1, HMOX1, HIPK4, EPHB6, FCHSD2, LRMDA, L1TD1, DPYD, NFE2, JUN, AGFG1, CPED1, HMGB2, PAWR, CXCR3, DNAH8, SNX8, GNG7, PLXDC2, SPOCK3, CR1, GCA, TSHR, ZMIZ1, CLIC1, DHFR, CRIP1, RAB32, NEXN, PRKN, SLCO4A1, ZYX, IRF1, STAT1, MYOF, EAF2, SPTSSB, ADAM12, PPP1R15A, KLF10, OGFRL1, PAM, RAD51, ZWINT, ARHGAP24, MARCO, PTPRG, BRIP1, MGAT4C, CDC42EP3, DNM3, SRGN, CTNND1, SLC40A1, PRAM1, LMNA, SULT1A1, NEK2, RBM47, THBS1, ADK, TGFBR3, APBA1, OSBPL6, TNFSF10, TLE1, CCNE1, TRPA1, BATF3, STK3, ATF3, SEMA5A, PRSS23, ZC4H2, MS4A6A, CATSPERQ, EPB41L2, CCDC88A, MAGI2, RPS4Y1, SLC25A5, PBK, TNFAIP3, S100A9, JADE3, ARHGEF28, MMD, C19orf84, MYO1D, PCSK1N, IL18RAP, RPL23, AUTS2, UST, S1PR5, RILPL2, UBE2S, LYAR, RFX4, PBX1, DUOXA1, S100P, THRB, PLBD1, PCSK5, RASAL2, KLRC4, PLXNA4, ZNF683, NT5C3A, BACH1, CPA6, IRF7, SEC11C, NCAPG2, GNB4, ASCL2, MOB3B, INPP5A, TP63, VCAN, FCRL3, PPP1R36, LRRD1, SLC6A13, FRMPD3, GZMK, GZMA, DEPDC1B, NLGN4X, MNDA, MAGI3, AKAP19, NRG1, RRM2, AGBL4, NUMB, FCRL1, ESM1, UTS2, CD8B, STXBP2, CD3G, CRTAM, DOCK5, PRDX1, NUP214, CCL4L2, CLNK, CNRIP1, TNFRSF1B, CES1, KIF15, SERPINF1, ACOT6, CLEC1B, PLPP3, FCER2, AP1S2, ITGA2B, FOXD1, TNFRSF18, NFATC1, NCOR2, DUT, ID1, SCLT1, IL1B, FGFBP2, ADAM23, LAIR2, NCF1, CPPED1, MAF, WDFY3, MSR1, CTSS, TREM1, SAMD4A, CTLA4, RGS18, CLIC3, MEF2A, TPD52L1, MBOAT7, IFIT1, TNFRSF13B, ARL4C, PPIB, IGSF6, SOCS3, CD200, RUBCNL, MAPKAPK3, ST8SIA1, CD28, SLC7A11, RASGEF1B, PRICKLE1, AREG, SLC4A4, KCTD12, BCL11B, TPD52, GP9, MT-ATP6, CAMK1, TKTL1, SEL1L3, TNFSF13B, TUBA1B, TAFA2, MPEG1, CXCL8, NPC2, PHEX, NR4A1, MGST1, TMEM40, POU2F2, AIM2, GNLY, NEIL1, DUSP6, ACSL1, HRH2, APP, SUGCT, LYN, SYT1, FRMD4B, NEFL, EFHD2, GABARAP, FAM110C, ZP3, SYNGR1, GALNTL6, ZFP36L1, ABLIM1, IL17C, CHST2, TMEM178B, CSTA, CTSD, AURKB, TNFRSF4, ADGRB3, MACC1, UBASH3B, CAPG, LIMS1, SLC22A15, ANTXR2, ABCA6, CDCA7, ELAVL4, CCR6, IL12RB2, ADM, LRRN2, TIAM1, ARPC3, DNAJB1, ADAMTS17, MCC, CLEC10A, P2RX5, KCNE4, FHIT, FCN1, KIR3DL1, NAAA, TOX, KLRC2, CLEC12A, UBE2R2, SPRED1, HSPD1, BICC1, KCNJ10, MEIS1, LAG3, PYCARD, PTTG1, MAD2L1, MAP3K1, CSNK2A3, KAZN, CYP7B1, SLC25A39, RORA, PPP4R4, ETV6, ZNF804A, HLA-DQB1, PTPRCAP, G0S2, RHOBTB3, ANK3, PIF1, CDKN1A, KYNU, YWHAH, ZFAND5, MXD1, CD38, SELENOP, CLEC4A, ADTRP, MYO1E, BCL7A, TM4SF19, IFI6, LRP1, NFKBIA, CCNG2, BUB1, CXXC5, GEN1, FILIP1L, CARD11, NRIP1, SAMSN1, TMEM170B, ADA2, KIR2DL3, CCNB1, RIN2, MERTK, MPP1, COTL1, NMUR1, ASAP1, ENTPD1, CACNA2D3, DRD3, NOTCH2, PPP2R2B, APMAP, HPGD, OSCAR, CD27, DTHD1, SNTG2, RORB, NACC2, MEIKIN, AOAH, RGCC, ID2, CALHM6, TKT, GADD45G, CADM1, IL17RB, PDE4B, CCL4, CRIP2, CSF1R, PCDHGB6, SHTN1, AQP3, ACSM3, PTPRS, HMGN2, SEZ6L, EPS8, OAZ1, RGS1, BIK, CEBPB, SOX4, NEGR1, RNLS, FAM131C, IL17RA, PAG1, LARGE1, PAK1, SLC43A2, DUSP1, SLC25A2, PLEKHG1, CORO1C, ATG7, PASK, SRGAP1, NCAPG, LILRA2, DST, GRM4, PCNA, BOK, TSPO, CD72, ZMYND10, TBXAS1, HCST, EPHX4, CENPW, CKAP4, CYSLTR1, ACTN1, NHSL1, RCOR1, RUSC2, MSLN, JUNB, ERVMER34-1, TMTC1, TBX1, C8G, HVCN1, ESCO2, LY96, SAMD12, CD8A, CD86, ARPC1B, CENPM, DLG2, MRLN, ABCA1, DAPP1, PLEK, SLC13A4, AGAP1, SAXO2, SBF2, HES7, FCRL2, KLRB1, CERS6, TPRG1, GNG4, RNF157, LCN8, SELL, LDHA, CACNA1B, CRTAP, YBX3, CTBP2, TTLL10, ANXA1, IER3, PTPN13, IDO1, TYMS, KIF26B, CDC42BPA, LYL1, A2M, C1orf54, RASSF2, CYBB, PKIG, PDGFD, TCF4, PLEKHO1, PTMS, PAPSS2, KLRD1, RPS20, ADGRG1, F5, WDR93, PLPP5, C1orf162, SIPA1L3, ITGA9, PLAUR, BMP6, S100A12, ID3, IFI44L, XCL2, BANK1, MYC, PSAP, LTB, BLNK, STIL, VSIR, MGLL, NFKBIZ, C5AR1, TIMP1, TCL1A, UBE2J1, TXN, SPRY1, RGS13, SLC7A7, SPI1, DNAJC5B, SIGLEC10, BCL2A1, CLDN4, HSPA5, APLP2, SLC24A4, CCR9, ARPC2, ITGAX, ATP6V1A, VAMP5, PTGS2, MEF2C, CUX2, SMC4, SLC14A1, MYL6, DDIT4L, ZEB2, CPA5, SOX5, HMGB3, S100B, CD9, RAC2, SYT16, PRELID1, ARMC7, COXFA4L3, CLU, FMN1, PARD3B, B3GNT7, MELK, GINS2, RNF24, INSR, HJURP, TAFA1, SIRPA, TMEM163, NRXN1, NIBAN3, HBG1, DTL, GAS7, MCM7, MCEMP1, TOP2A, KLRF1, CCR10, ELFN2, RNF144B, PDLIM1, GADD45A, PTAFR, HMMR, MTSS1, CENPA, ASAH1, PCBP3, CDK14, FCRL6, SYTL3, LAP3, MED12L, HLA-DQA2, LRRC25, ARHGEF40, SYCP2L, CHI3L2, SKA1, FN1, RAMP1, CMC1, RTN3, RANBP1, EPB41L3, ROR2, APOO, TPTE2, ADAM28, UBE2T, NCAM1, CTSL, TNFAIP2, ADGRE2, ARHGAP42, CLIP2, CTSZ, ADGRA3, HSPA8, CACNB4, CREG1, GPR183, PTPRE, FANK1, TUBA1A, BEX3, ASPM, ST8SIA6, RPS29, S100A10, EGR2, IER2, IL2RA, DSCAML1, RFX2, NCR1, DSE, KHDRBS2, SLC11A1, KIFC1, ZNF106, CMIP, CPM, TREML1, CXCR6, PCLAF, TTC28, CEP112, CTSW, FOSB, SPINK2, DNMBP, GRK3, BCL6, BFSP2, RASD1, MCM2, RUNX2, CSTB, MBOAT2, HIP1, CTTN, SMIM5, TSC22D3, KIF2C, MAP3K7CL, PLXNB2, GMNN, BCL11A, TROAP, PVALB, SIRPB1, MCM4, ACVR2A, TENT5C, NAPSA, HLA-DMA, SGCD, GBP1, MCTP2, CTSH, ADIRF, CD163, UBE2D1, MCL1, LDLRAD4, HLA-DMB, SHCBP1, LDB2, CENPP, GNS, KLRK1, SEMA3A, SPC25, DAB1, RASSF6, CD7, TGFBI, ZNF331, ISG20, IGFBP7, SWAP70, KLRG1, SH3PXD2B, RGS10, COL24A1, AIRE, ALCAM, CRISPLD2, EGR1, F2R, NAMPT, KIRREL3, NEDD4L, MATK, CLEC4E, SDK1, MYL4, ME1, RGS2, KCNK10, TBC1D9, CMTM8, CD74, DLGAP1, ACP5, NCAM2, RETREG1, RP1L1, NEXMIF, PHACTR1, TALDO1, C9orf72, HLA-DRB1, PDE7B, GZMB, DYTN, TAGLN2, IKZF2, SESTD1, FOS, SECTM1, EPSTI1, NPIPA3, ALDH2, PPM1F, MYO3B, EPHB1, RGL1, MAFB, TUBB, SNX10, CD99, UGCG, OSBP2, C12orf75, ICOS, SNX30, RBP7, F13A1, HERPUD1, NAALADL2, S100A8, GPBAR1, IL10, ESR1, TXK, GTSE1, DAB2IP, RNF212B, ARHGAP15, BIRC3, ANKS1B, RIMKLA, EDA, PLCB1, LILRA4, CD55, FCRL5, CPNE5, PGD, TIMP2, ILDR2, ANKRD9, SEMA3G, CD24, LGALS9, CCBE1, MSANTD1, CD83, COLQ, ITGAM, ATF5, SDK2, HOPX, EHD2, EFNA5, KRT1, WWOX, IL6R, JCHAIN, BIRC5, P2RY14, SORBS2, TCERG1L, LYZ, SH3RF3, RAB31, KIR2DL4, GLT1D1, TFEC, AP1S3, ADAP2, GSTO1, SGO1, GREM2, LY86, PEG10, TEX14, NR4A2, AKAP6, PLK1, FOXP3, RBBP8, FKBP1A, CARD16, RBMS3, CLIC2, PLD4, TBL1X, PRDM16, PTPRM, ZNF80, SIGLEC7, FBP1, LMO2, SETBP1, SGMS2, FPR1, SLC44A1
Column: mmc3.xlsx-9-TcmNaivehelperT_vsNotSCs-Unnamed_1

Paper: PMC12629823 (part 3 of 10)
